Paper: PMC3515214
Gene lists read by software from the paper's tables and supplementary files (Rummagene). Names were converted to human gene symbols, whatever the organism studied; row order is not kept.

Column: e-68-o3108.nxml--Unnamed_0
Genes (5): C12orf57 C2 C4A C6 C9
